Gene lists read by software from the paper's tables and supplementary files (Rummagene). Names were converted to human gene symbols, whatever the organism studied; row order is not kept.

Genes (28): ABL1, APC, ARID1A, ATR, ATRX, BRAF, CREBBP, CTNNB1, EGFR, FANCD2, FGFR1, KRAS, MET, MLH1, MSH2, MSH6, MUTYH, NF1, NFE2L2, NOTCH2, PALB2, PMS1, PTEN, RAD50, RNASEL, SETD2, TET2, TP53
Column: cancers-11-01279-s001.xlsx-S2_mutations-Unnamed_1
Caption: Click here for additional data file

Paper: PMC6770353
